Paper: PMC13597480
Gene lists read by software from the paper's tables and supplementary files (Rummagene). Names were converted to human gene symbols, whatever the organism studied; row order is not kept.

Column: mmc6.xlsx-Sheet1-Unnamed_5
Genes (50): ACAD9 ADAMTS17 ADGRF5 AGXT2 AURKA BCHE BRIX1 CAMK1 CAMK2D CAMTA1 CBLN3 CPLANE1 DAB1 DPYSL4 DTNB ETFA GOLPH3 GSE1 GTF2H3 HYCC2 INTS4 IQSEC1 KCNH1 KIF13A MAPRE2 MCTP2 MEGF10 MIMS2 MOB3B NRP1 NTRK3 ODAD2 OGG1 PGBD1 PML PRIM2 PRLR RAD1 RAI14 SCAPER SEMA5A SLC16A9 SLC1A3 SPATS2 SRGAP3 STAU2 STRA6 STXBP6 THSD7B UMAD1
